Paper: PMC6767531
Gene lists read by software from the paper's tables and supplementary files (Rummagene). Names were converted to human gene symbols, whatever the organism studied; row order is not kept.

Column: IJC-145-2201.nxml--Peptides_List
Caption: LAGERAGETRAG3SSX2NYESOSART3MAGEA10MAGEA4MAGEA8MAGEA12MAGEA1MAGEA2MAGEB1/B2MAGEC2
Genes (10): CSAG2 MAGEA1 MAGEA10 MAGEA12 MAGEA2 MAGEA4 MAGEA8 MAGEC2 SART3 SSX2
